Gene lists read by software from the paper's tables and supplementary files (Rummagene). Names were converted to human gene symbols, whatever the organism studied; row order is not kept.

Genes (15): CRX FOXN4 GNAQ LRAT NRL OTX2 PAX6 PLCL1 PROX1 PRRT2 RDH11 RDH12 RDH8 RPE65 SOX2
Column: ADVS-9999-e12095-s004.xlsx-Table_S2-Unnamed_1; ADVS-13-e12095-s004.xlsx-Table_S2-Unnamed_1

Genes (9): CRX FOXN4 NRL OTX2 PAX6 PITX3 PROX1 RAX SOX2
Column: ADVS-9999-e12095-s004.xlsx-Table_S7-Table_S7_Genes_related_to_eye_development_in_H_leucospilota_and_16_other_deuterostome_species; ADVS-13-e12095-s004.xlsx-Table_S7-Table_S7_Genes_related_to_eye_development_in_H_leucospilota_and_16_other_deuterostome_species

Paper: PMC13403383
